Paper: PMC10651488
Gene lists read by software from the paper's tables and supplementary files (Rummagene). Names were converted to human gene symbols, whatever the organism studied; row order is not kept.

Column: 41551_2023_1091_MOESM6_ESM.csv--Unnamed_0
Caption: Human genes (raw)
Genes (182): ACLY ACSL4 ACTR2 ACVR1B ADAR AFDN ALCAM APEX1 APP ATG3 BAK1 BCAT1 BCL10 BIRC2 BIRC3 BLVRA C1QA CALR CASP4 CASP7 CBX5 CCL19 CCL21 CCL22 CCL4 CCL5 CCN2 CCND1 CCND3 CD163 CD3D CD40 CD44 CDC25B CDK4 CHI3L1 CHSY1 CKLF CMTM3 CNPY2 COL11A1 COL3A1 COL5A2 CSF1 CSF1R CTSH CTSS CXCL2 CXCL9 CXCR4 CYBB CYP1B1 DAPK1 DAXX DNAJB11 DNAJC10 DNAJC3 DNMT1 DSP EIF4A1 EML4 ERO1A ETS1 EVL EXT1 F2R FBP1 FCGR1A FGL2 FN1 FYN FZD1 GADD45A GADD45B GAL GBP1 GJA1 GNL3 H2AX H3C10 HDAC1 HLA-A HLA-B HSD17B4 HSPA5 ICAM1 ID2 IDH1 IFNGR1 IFT52 IL10RA IL10RB IL1R1 IL2RG IL4R IL7R INHBA IRAK1 IRAK3 IRF3 ITGA5 KIT KRT14 KRT19 KRT5 KYAT3 LOX LTB LTBP1 LTBR LTF LYZ MDK MDM2 MIF MMP14 MMP9 MT2A MYC MYD88 NAIP NAP1L1 NFKB1 NFKBIA NFKBIZ NME1 NRP2 OLR1 P4HB PCNA PDCD1LG2 PDGFRA PIK3CD PLAU PLAUR PLK3 PMS2 PPIB PRKACB PRKCD PTDSS1 PTPN1 RAC2 RALA REL RGS2 RIPK2 RNF149 RPS6KA1 SERPINE1 SLA SLAMF7 SLC28A3 SLC2A3 SLC31A1 SLC7A7 SOCS1 SOD2 SRC STAT1 STAT2 TAP1 TGFBR1 THBS1 THBS2 TLR1 TMSB10 TNFAIP3 TNFRSF10A TNFRSF10B TNFRSF14 TNFSF10 TOP1 TOR1A TWIST2 UBE2I VAMP8 VASH1 VCAM1 VCAN VHL WNT2
